Paper: PMC9463152
Source: Rummagene, which extracts columns of genes from supplementary tables. Genes are given as human symbols even where the study used another organism, and not in the table's order.

Column: 42003_2022_3917_MOESM4_ESM.xlsx-Fig_1h_SuppFig_3g-gene; 42003_2022_3917_MOESM4_ESM.xlsx-Fig_1h_SuppFig_3g-gene_1; 42003_2022_3917_MOESM4_ESM.xlsx-Fig_1h_SuppFig_3g-gene_2; 42003_2022_3917_MOESM4_ESM.xlsx-Fig_1h_SuppFig_3g-gene_3
Caption: analysed by microarray were deposited in the Gene Expression Omnibus (GEO) under accession number GSE**1**  Supplementary Data 1
Genes (6): BIRC5, CHEK1, PIF1, RUNX1, RUNX2, TCEAL1

Column: 42003_2022_3917_MOESM4_ESM.xlsx-Fig_3k_SuppFig_7f-gene; 42003_2022_3917_MOESM4_ESM.xlsx-Fig_3k_SuppFig_7f-gene_1
Caption: analysed by microarray were deposited in the Gene Expression Omnibus (GEO) under accession number GSE**1**  Supplementary Data 1
Genes (5): BIRC5, CHEK1, PIF1, RUNX1, TCEAL1

Column: 42003_2022_3917_MOESM4_ESM.xlsx-SuppFig_3e-gene; 42003_2022_3917_MOESM4_ESM.xlsx-SuppFig_3e-gene_1; 42003_2022_3917_MOESM4_ESM.xlsx-SuppFig_3e-gene_2; 42003_2022_3917_MOESM4_ESM.xlsx-SuppFig_3e-gene_3
Caption: analysed by microarray were deposited in the Gene Expression Omnibus (GEO) under accession number GSE**1**  Supplementary Data 1
Genes (9): BAX, BIRC5, CHEK1, GAPDH, PIF1, RUNX1, RUNX2, RUNX3, TCEAL1

Column: 42003_2022_3917_MOESM4_ESM.xlsx-SuppFig_4e-gene; 42003_2022_3917_MOESM4_ESM.xlsx-SuppFig_4e-gene_1; 42003_2022_3917_MOESM4_ESM.xlsx-SuppFig_4e-gene_2; 42003_2022_3917_MOESM4_ESM.xlsx-SuppFig_4e-gene_3
Caption: analysed by microarray were deposited in the Gene Expression Omnibus (GEO) under accession number GSE**1**  Supplementary Data 1
Genes (10): BAX, BCL2, BIRC5, CHEK1, GAPDH, PIF1, RUNX1, RUNX2, RUNX3, TCEAL1

Column: 42003_2022_3917_MOESM4_ESM.xlsx-SuppFig_6h-gene; 42003_2022_3917_MOESM4_ESM.xlsx-SuppFig_6h-gene_1
Caption: analysed by microarray were deposited in the Gene Expression Omnibus (GEO) under accession number GSE**1**  Supplementary Data 1
Genes (6): BIRC5, GAPDH, PIF1, RUNX1, RUNX2, TCEAL1

Column: 42003_2022_3917_MOESM4_ESM.xlsx-SuppFig_7b-gene; 42003_2022_3917_MOESM4_ESM.xlsx-SuppFig_7b-gene_1
Caption: analysed by microarray were deposited in the Gene Expression Omnibus (GEO) under accession number GSE**1**  Supplementary Data 1
Genes (5): BIRC5, GAPDH, PIF1, RUNX1, TCEAL1
